Paper: PMC11117779
Gene lists read by software from the paper's tables and supplementary files (Rummagene). Names were converted to human gene symbols, whatever the organism studied; row order is not kept.

Column: biology-13-00283.nxml-Table_1-Gene
Genes (7): MYH3, CDC27, PEG10, IGF2, MEGF10, MUSTN1, TNNI1
